Paper: PMC12238561 (part 7 of 17)
Source: Rummagene, which extracts columns of genes from supplementary tables. Genes are given as human symbols even where the study used another organism, and not in the table's order.

Column: 42003_2025_8460_MOESM2_ESM.xlsx-IDs_S13_OPN_C1_8h-Unnamed_5
Genes (1568): AACS, AARS1, ABAT, ABCB7, ABCD3, ABCE1, ABHD11, ABHD14B, ABLIM1, ABRAXAS2, ACAA1, ACAA2, ACAD9, ACADM, ACADS, ACADSB, ACADVL, ACAT1, ACAT2, ACBD3, ACBD5, ACIN1, ACLY, ACO1, ACO2, ACOT11, ACOT2, ACOX1, ACP1, ACSF2, ACSL1, ACSL3, ACSL5, ACSS2, ACTB, ACTN1, ACTN4, ACTR1B, ACTR2, ACTR3, ACY1, ACY3, ADA, ADAM10, ADAR, ADD1, ADD3, ADH1C, ADH5, ADK, ADPRS, AFDN, AFG3L2, AGFG1, AGMAT, AGPS, AGR2, AGR3, AHCY, AHCYL1, AHCYL2, AHNAK, AIFM1, AIMP1, AIMP2, AK1, AK2, AK3, AK4, AKAP1, AKR1A1, AKR1B10, AKR1C1, AKR1C3, AKR7A2, AKR7A3, ALB, ALDH16A1, ALDH18A1, ALDH1A1, ALDH1B1, ALDH2, ALDH3A1, ALDH3A2, ALDH7A1, ALDH9A1, ALDOA, ALDOB, ALDOC, ALYREF, ANK2, ANKS4B, ANP32A, ANP32B, ANPEP, ANXA1, ANXA10, ANXA11, ANXA13, ANXA2, ANXA3, ANXA4, ANXA5, ANXA7, AP1B1, AP1G1, AP1M2, AP2A1, AP2M1, APAF1, APEH, APEX1, APMAP, APOA4, APOL2, APP, APRT, ARCN1, ARF1, ARF4, ARF5, ARFGAP2, ARFGEF1, ARFIP1, ARHGAP1, ARHGAP17, ARHGAP18, ARHGDIA, ARHGEF10L, ARL6IP5, ARL8B, ARPC1B, ARPC2, ARPC3, ARPC5, ARPC5L, ARRB1, ARSL, ASL, ASPH, ASS1, ATAD3A, ATG16L1, ATIC, ATL3, ATP13A1, ATP1A1, ATP1B1, ATP1B3, ATP2A2, ATP2A3, ATP5F1A, ATP5F1B, ATP5F1C, ATP5F1D, ATP5MG, ATP5PB, ATP5PD, ATP5PF, ATP5PO, ATP6V1A, ATP6V1B2, ATP6V1C1, ATP6V1E1, BAG6, BAIAP2L1, BAX, BCAP31, BCAS1, BDH1, BKGD, BLVRB, BOLA2B, BPHL, BPNT1, BRI3BP, BROX, BSG, BTF3, BUB3, BZW1, BZW2, C1orf116, CA2, CAB39, CACYBP, CAD, CALM1, CALML4, CALR, CALU, CAMK2D, CAMK2G, CAND1, CANX, CAP1, CAPG, CAPN1, CAPN2, CAPNS1, CAPRIN1, CAPZA1, CAPZA2, CAPZB, CARMIL1, CARS1, CASK, CASP1, CASP3, CASP6, CAST, CAT, CBR1, CBX3, CC2D1A, CCAR1, CCAR2, CCDC47, CCDC6, CCT2, CCT3, CCT4, CCT5, CCT6A, CCT7, CCT8, CD2AP, CD59, CD63, CD9, CDC42, CDC50A, CDC5L, CDH1, CDH17, CDHR2, CDHR5, CDKN2AIP, CDV3, CEMIP2, CEP350, CERT1, CES2, CFL1, CGN, CHCHD3, CHCHD4, CHD4, CHGA, CHID1, CHMP2B, CHMP4B, CHP1, CIAPIN1, CIB1, CISD2, CKAP4, CKAP5, CKMT1B, CLCA1, CLIC1, CLINT1, CLMN, CLPP, CLTA, CLTB, CLTC, CMAS, CMBL, CMPK1, CNDP2, CNN2, CNN3, CNOT12, CNP, CNPY2, COASY, COG4, COL17A1, COMT, COPA, COPB1, COPB2, COPG1, COPS2, COPS4, COPS5, COQ6, COQ9, CORO1B, CORO1C, CORO7, COTL1, COX4I1, COX5A, COX5B, COX6B1, COX6C, COXFA4, COXFA4L3, CPNE1, CPNE3, CPOX, CPS1, CPSF6, CPSF7, CPT1A, CPT2, CRAT, CRYBG1, CRYBG2, CRYL1, CRYZ, CS, CSDE1, CSE1L, CSK, CSNK2A2, CSNK2B, CSRP1, CSTB, CTBP1, CTNNA1, CTNNB1, CTNND1, CTSB, CTSC, CTSD, CTSZ, CTTN, CUL3, CXADR, CYB5A, CYB5B, CYB5R1, CYB5R3, CYBRD1, CYC1, CYCS, CYP27A1, CYP2S1, CYP51A1, DAD1, DARS1, DARS2, DAZAP1, DBI, DBNL, DCPH1, DCPS, DCTD, DCTN1, DCTN2, DCTN3, DDAH1, DDAH2, DDB1, DDC, DDX1, DDX17, DDX19A, DDX21, DDX39B, DDX3X, DDX46, DDX5, DECR1, DEK, DENND4C, DHCR7, DHRS11, DHRS4, DHX15, DHX9, DIABLO, DIAPH1, DKC1, DLAT, DLD, DLST, DMBT1, DNAJA2, DNAJB1, DNAJC3, DNAJC7, DNAJC9, DNM2, DPM3, DPP3, DPP4, DPYSL2, DSC2, DSG2, DSP, DSTN, DTYMK, DYNC1H1, DYNC1I2, DYNLL2, ECH1, ECHDC1, ECHS1, ECI1, EEA1, EEF1A1, EEF1B2, EEF1D, EEF1G, EEF2, EFHD2, EFTUD2, EHD1, EHD4, EHHADH, EIF1AX, EIF2A, EIF2S1, EIF2S2, EIF2S3, EIF3A, EIF3B, EIF3CL, EIF3E, EIF3F, EIF3H, EIF3I, EIF3J, EIF3L, EIF4A1, EIF4A2, EIF4A3, EIF4B, EIF4E, EIF4G1, EIF4G2, EIF4H, EIF5A, EIF6, ELAVL1, ELMOD2, ELOB, EMC1, EMC2, EML4, ENO1, ENSA, EPB41L1, EPB41L2, EPB41L3, EPCAM, EPHX1, EPHX2, EPPK1, EPRS1, EPS8, EPS8L2, EPS8L3, ERAP1, ERGIC1, ERH, ERLIN2, ERO1A, ERP29, ERP44, ESD, ESYT1, ESYT2, ETF1, ETFA, ETFB, ETFDH, ETHE1, EVPL, EWSR1, EXOC2, EXOC4, EXOC7, EZR, F11R, FABP1, FABP2, FABP5, FAF2, FAHD2A, FAM114A1, FAM120A, FAM3B, FAM3C, FARSA, FARSB, FAS, FASN, FBL, FBLIM1, FBP1, FBXO2, FCGBP, FDFT1, FDPS, FDXR, FEN1, FER1L6, FH, FHL2, FKBP2, FKBP3, FKBP4, FLII, FLNA, FLNB, FN3K, FNDC3A, FUBP1, FUBP3, FUCA1, FUCA2, FUT3, FXR1, G3BP1, G6PD, GABARAP, GALE, GANAB, GAPDH, GARS1, GART, GATM, GBA1, GBE1, GCLC, GCN1, GCNT3, GDA, GDI2, GET3, GFPT1, GGCT, GGH, GGT1, GHITM, GIP, GIPC2, GLB1, GLG1, GLO1, GLOD4, GLRX, GLRX3, GLS, GLUD1, GMDS, GMPPA, GMPPB, GMPR2, GNA11, GNA13, GNAI3, GNAS, GNB1, GNB2, GNPDA1, GOLGA3, GOLGA4, GOLGB1, GOLM1, GORASP2, GOT1, GOT2, GPA33, GPD2, GPHN, GPI, GPS1, GPX2, GPX4, GRB2, GRHPR, GRN, GSK3B, GSN, GSPT1, GSR, GSS, GSTA1, GSTK1, GSTM2, GSTM3, GSTO1, GSTP1, GSTT1, GTF2I, H1-4, H1-5, H2AZ1, H2BC11, H2BC12, H3C12, H4C16, HADH, HADHA, HADHB, HARS1, HDAC1, HDGF, HDHD5, HDLBP, HEBP1, HEXA, HEXB, HGS, HIBADH, HIBCH, HIP1R, HK2, HKDC1, HLA-A, HLA-C, HMGA1, HMGB1, HMGB2, HMGCL, HMGCS1, HMGN1, HMOX1, HMOX2, HNF4A, HNRNPA0, HNRNPA1, HNRNPA2B1, HNRNPA3, HNRNPC, HNRNPD, HNRNPDL, HNRNPF, HNRNPH1, HNRNPH3, HNRNPK, HNRNPL, HNRNPM, HNRNPR, HNRNPU, HNRNPUL1, HNRNPUL2, HOOK1, HOOK2, HP1BP3, HPGD, HPRT1, HS1BP3, HSD17B11, HSD17B12, HSD17B2, HSD17B4, HSDL2, HSP90AA1, HSP90AB1, HSP90B1, HSPA1A, HSPA4, HSPA5, HSPA8, HSPA9, HSPB1, HSPD1, HSPE1, HSPH1, HTATIP2, HUWE1, HYOU1, IARS1, IARS2, IDH1, IDH2, IDH3A, IDH3B, IDH3G, IDI1, IGF2BP2, IGF2R, IGFBP2, ILF2, ILF3, ILK, IMMT, IMPA1, IMPDH2, INF2, IPO7, IQGAP1, IQGAP2, IRF2BP2, IRGQ, IST1, ITGA6, ITGAV, ITGB1, ITGB4, ITLN1, ITPR3, IVD, JPT1, JUP, KARS1, KHDRBS1, KHSRP, KIAA1671, KIF13B, KIF5B, KLC1, KLC4, KPNA6, KPNB1, KRT1, KRT10, KRT14, KRT18, KRT19, KRT2, KRT20, KRT5, KRT6B, KRT7, KRT8, KRT9, KTN1, LACTB2, LAD1, LAMP1, LAP3, LARS1, LASP1, LBR, LDHA, LDHB, LETM1, LGALS2, LGALS3, LGALS3BP, LGALS4, LIMA1, LIN7C, LLGL2, LMAN1, LMAN2, LMNA, LMNB1, LMNB2, LMO7, LOC102724023, LONP1, LPP, LRBA, LRPAP1, LRPPRC, LRRC47, LRRC59, LRRFIP1, LSM6, LSM7, LSS, LTA4H, LTF, LUC7L2, LUZP1, LY75, LYAR, LYN, LYPLA1, LYPLA2, LYZ, M6PR, MACF1, MACROH2A1, MAN2A1, MANF, MAOA, MAOB, MAP2K1, MAP2K2, MAP2K3, MAP4, MAPK1, MAPK13, MAPK3, MAPRE1, MAPRE2, MARCKS, MARCKSL1, MARK2, MARS1, MAT2A, MAT2B, MATR3, MAVS, MCCC2, MCM4, MCM7, MCTS1, MCU, MDH1, MDH2, ME1, MESD, METAP1, MIF, MISP, MLEC, MME, MMUT, MOB1B, MOGS, MPI, MPST, MRPL1, MRPL11, MRPL12, MRPL22, MRPL24, MRPL37, MRPL44, MRPS22, MRPS7, MT-CO2, MTAP, MTCH2, MTDH, MTHFD1, MTHFR, MTREX, MTTP, MUC1, MUC13, MUC17, MUC2, MVD, MVK, MVP, MYCBP, MYDGF, MYH14, MYH9, MYL1, MYL12B, MYL6, MYO15B, MYO18A, MYO1A, MYO1C, MYO1D, MYO1E, MYO6, MYO7B, MYOF, NAA15, NAGK, NAMPT, NANS, NAP1L4, NAPA, NAPG, NAPRT, NARS1, NASP, NAXD, NAXE, NCBP1, NCKAP1, NCLN, NDRG1, NDUFA10, NDUFA2, NDUFA5, NDUFA7, NDUFB10, NDUFB11, NDUFS1, NDUFS2, NDUFS5, NDUFV1, NDUFV2, NENF, NEU1, NFKB1, NFU1, NHERF1, NHLRC2, NIBAN1, NIBAN2, NIPSNAP1, NIPSNAP2, NIT2, NME1, NME3, NMT1, NNT, NOMO1, NONO, NOP2, NOP56, NOP58, NPC1, NPC2, NPEPPS, NPM1, NPTN, NQO1, NRAS, NSDHL, NSF, NSFL1C, NSUN2, NUCB1, NUCB2, NUCLEOLIN, NUDC, NUDCD1, NUDT21, NUDT5, NUMA1, NUMB, NUP155, NUP62, NUP98, NUTF2, OAT, OCIAD1, OCIAD2, OCLN, OGDH, OLA1, OLFM4, OPA1, OSBP, OSGEP, OTC, OTUB1, OXCT1, P4HA1, P4HA2, P4HB, PA2G4, PABPC1, PABPN1, PACSIN2, PAFAH1B1, PAICS, PAK2, PAPSS2, PARK7, PARP1, PARP4, PBDC1, PC, PCBP1, PCCA, PCK1, PCK2, PCMT1, PCNA, PCNP, PCYOX1, PCYT2, PDAP1, PDCD10, PDCD4, PDCD6, PDCD6IP, PDHB, PDIA3, PDIA4, PDIA5, PDIA6, PDLIM1, PDLIM2, PDLIM5, PDS5B, PDXDC1, PEBP1, PEPD, PEX11B, PEX14, PFAS, PFKFB2, PFKL, PFKP, PFN1, PGAM1, PGAM5, PGD, PGK1, PGLS, PGM1, PGM2, PGM3, PGRMC1, PGRMC2, PHB1, PHB2, PHF5A, PHGDH, PICALM, PIGR, PITPNB, PITRM1, PKD1, PKM, PKP2, PKP3, PLCB3, PLEC, PLIN3, PLOD1, PLOD2, PLPBP, PLS1, PLS3, PLXNB2, PML, PMM2, PMPCA, PNP, PNPO, POF1B, PON2, POR, PPA1, PPA2, PPCS, PPIA, PPIB, PPL, PPM1G, PPP1CB, PPP1R12A, PPP1R7, PPP2R1A, PPP2R2A, PPP3CA, PPP5C, PRDX1, PRDX2, PRDX3, PRDX4, PRDX5, PRDX6, PREP, PRKAA1, PRKAR2A, PRKCD, PRKCSH, PRKDC, PRMT5, PRPF19, PRPF6, PRPF8, PRPS1, PRPSAP2, PRRC1, PRRC2C, PRXL2A, PRXL2B, PSAP, PSAT1, PSMA1, PSMA3, PSMA5, PSMA6, PSMA7, PSMB1, PSMB2, PSMB3, PSMB4, PSMB5, PSMB6, PSMB7, PSMB8, PSMC1, PSMC2, PSMC3, PSMC4, PSMC5, PSMC6, PSMD1, PSMD11, PSMD12, PSMD13, PSMD14, PSMD2, PSMD3, PSMD4, PSMD5, PSMD6, PSMD8, PSME1, PSME2, PSPC1, PTBP1, PTER, PTGES2, PTGES3, PTGR1, PTPN11, PTPN23, PTPRF, PUF60, PYCARD, PYCR1, PYGB, PYM1, QARS1, QDPR, QSOX1, RAB10, RAB11B, RAB14, RAB1B, RAB21, RAB25, RAB2A, RAB35, RAB3GAP2, RAB5C, RAB6A, RAB7A, RAC1, RACK1, RAD23B, RAD50, RALB, RALY, RAN, RANBP1, RANBP2, RANGAP1, RAP1B, RAP2C, RAPH1, RARS1, RBBP4, RBM12, RBM14, RBM4, RBM47, RBM8A, RBMX, RBP2, RCC1, RCC2, RCN1, RDH11, REEP5, REEP6, REG4, RETSAT, RHOA, RHOF, RHOG, RHPN2, RNASE1, RNASET2, RNH1, RNPEP, ROCK1, ROCK2, RPIA, RPL10, RPL10A, RPL11, RPL12, RPL13, RPL13A, RPL14, RPL15, RPL17, RPL18, RPL18A, RPL19, RPL21, RPL22, RPL23A, RPL24, RPL26, RPL27, RPL27A, RPL28, RPL3, RPL30, RPL31, RPL34, RPL35, RPL35A, RPL36, RPL36AL, RPL38, RPL4, RPL5, RPL6, RPL7, RPL7A, RPL8, RPLP0, RPLP1, RPLP2, RPN1, RPN2, RPS10, RPS11, RPS12, RPS13, RPS14, RPS15, RPS15A, RPS16, RPS18, RPS19, RPS2, RPS20, RPS21, RPS25, RPS26, RPS27A, RPS27L, RPS3, RPS3A, RPS4X, RPS5, RPS6, RPS6KA1, RPS7, RPS8, RPS9, RPSA2, RRBP1, RSL1D1, RTCB, RTN4, RTRAF, RUVBL1, RUVBL2, S100A10, S100A11, S100A13, S100A14, S100A16, S100A4, S100A6, SACK1B, SACK1H, SACM1L, SAE1, SAFB, SAR1A, SARNP, SARS1, SCAMP2, SCARB2, SCD, SCIN, SCP2, SCRN1, SDF2L1, SDF4, SDHA, SDHB, SEC13, SEC16A, SEC22B, SEC23A, SEC23B, SEC23IP, SEC24C, SEC31A, SEC61A1, SEC61B, SEC62, SEC63, SELENBP1, SEPHS1, SEPTIN11, SEPTIN2, SEPTIN7, SEPTIN8, SEPTIN9, SERBP1, SERPINB1, SERPINB5, SERPINB6, SERPINB9, SERPINH1, SET, SF3A1, SF3A3, SF3B1, SF3B2, SF3B3, SFN, SFPQ, SFXN1, SGPL1, SGTA, SH3GL1, SH3KBP1, SHMT1, SHMT2, SHROOM3, SHTN1, SI, SIAE, SKP1, SLC12A2, SLC12A7, SLC16A1, SLC16A3, SLC25A13, SLC25A20, SLC25A24, SLC25A3, SLC25A5, SLC2A1, SLC34A3, SLC3A2, SLC4A4, SLC5A1, SLC67A1, SLC6A8, SLK, SMARCC2, SMC1A, SMC3, SMC6, SMIM24, SMS, SND1, SNRNP200, SNRNP70, SNRPA1, SNRPB, SNRPB2, SNRPD2, SNRPD3, SNU13, SNX1, SNX12, SNX2, SNX4, SNX5, SNX6, SON, SORD, SPAG9, SPATS2L, SPCS2, SPINT1, SPP1, SPR, SPTAN1, SPTBN1, SPTLC1, SPTLC2, SQOR, SRI, SRP14, SRP54, SRP68, SRP72, SRPRB, SRRM2, SRRT, SRSF1, SRSF2, SRSF3, SRSF5, SSB, SSBP1, SSH3, SSRP1, ST13, ST14, STAT3, STIP1, STK24, STK39, STMN1, STOML2, STRN4, STT3A, STT3B, STX4, STX7, STXBP2, SUB1, SUCLA2, SUCLG1, SUCLG2, SUGT1, SULT1A3, SULT1C2, SURF4, SWAP70, SYAP1, SYNCRIP, SYNGR2, SYNJ2BP, SYTL4, TACSTD2, TAF15, TAGLN2, TALDO1, TARDBP, TARS1, TBCA, TBCB, TBCD, TCEA1, TCOF1, TCP1, TECR, TES, TF, TFAM, TFF2, TFF3, TFRC, TGOLN2, THOC6, THRAP3, TIMM44, TJP1, TJP2, TKFC, TKT, TLN1, TM9SF2, TM9SF3, TMCO1, TMED10, TMED2, TMED4, TMED5, TMED9, TMF1, TMOD3, TMT1B, TMX1, TNS3, TOM1, TOMM22, TOMM5, TOMM70, TOP1, TOR1AIP1, TOR1AIP2, TP53BP1, TP53I3, TPD52, TPD52L2, TPI1, TPM1, TPM3, TPM4, TPMT, TPP2, TPR, TPT1, TRAM1, TRAP1, TRAPPC3, TRDN, TRIM25, TRIM28, TRIP13, TRIR, TSFM, TSG101, TSN, TST, TTC38, TTLL12, TTN, TUBA1B, TUBA4A, TUBB, TUBB4B, TUFM, TWF1, TWF2, TXN, TXNDC17, TXNDC5, TXNL1, TXNRD1, U2AF2, U2SURP, UAP1L1, UBA1, UBA2, UBA3, UBA6, UBAP2L, UBE2D3, UBE2L3, UBE2N, UBE2V1, UBR4, UBXN4, UFL1, UGDH, UGGT1, UGP2, UGT1A1, UGT2B17, UMPS, UNC45A, UPF1, UQCRB, UQCRC1, UQCRC2, UQCRFS1, UQCRH, USH1C, USO1, USP14, USP5, USP7, VAMP3, VAMP8, VAPA, VAPB, VARS1, VASP, VAT1, VCL, VCP, VDAC1, VDAC2, VDAC3, VIL1, VILL, VNN1, VPS13C, VPS26A, VPS29, VPS35, VPS4B, VSNL1, VTA1, VWA5A, WASL, WDR1, WIPF2, XPNPEP1, XPNPEP2, XPO1, XRCC4, XRCC5, XRCC6, YARS1, YBX1, YES1, YKT6, YTHDF2, YWHAB, YWHAE, YWHAH, YWHAQ, YWHAZ, ZC3HAV1, ZYX

Column: 42003_2025_8460_MOESM2_ESM.xlsx-IDs_S14_SC_C1_8h-Unnamed_5
Genes (1619): AACS, AARS1, AARS2, ABAT, ABCB7, ABCE1, ABCF1, ABHD11, ABI1, ABRAXAS2, ACAA1, ACAA2, ACACA, ACAD9, ACADM, ACADS, ACADSB, ACADVL, ACAT1, ACAT2, ACBD3, ACBD5, ACIN1, ACLY, ACO1, ACO2, ACOT2, ACOX1, ACP1, ACSF2, ACSL1, ACSL3, ACSL4, ACSL5, ACSS1, ACSS2, ACTB, ACTN1, ACTN4, ACTR1B, ACTR2, ACTR3, ACY1, ACY3, ADA, ADAM10, ADAM9, ADD1, ADD3, ADH1C, ADH5, ADI1, ADPRS, ADSL, AFDN, AFG3L2, AGFG1, AGMAT, AGPS, AGR2, AGR3, AGRN, AHCY, AHCYL2, AHNAK, AHSA1, AIFM1, AIMP1, AIP, AK1, AK2, AK3, AK4, AKAP8, AKAP9, AKR1A1, AKR1B10, AKR1C3, AKR7A2, AKR7A3, ALB, ALDH18A1, ALDH1A1, ALDH1B1, ALDH2, ALDH3A1, ALDH3A2, ALDH7A1, ALDH9A1, ALDOA, ALDOB, ALDOC, ALYREF, ANKS4B, ANP32A, ANP32B, ANPEP, ANXA1, ANXA10, ANXA11, ANXA13, ANXA2, ANXA3, ANXA4, ANXA5, ANXA7, AP1G1, AP1M2, AP2A1, AP2B1, AP2M1, AP3B1, APEH, APEX1, API5, APMAP, APOA4, ARCN1, ARF3, ARF4, ARF5, ARFGAP2, ARFGAP3, ARFGEF2, ARFIP1, ARHGAP1, ARHGAP18, ARHGDIA, ARHGEF10L, ARHGEF16, ARHGEF7, ARL8B, ARPC1B, ARPC2, ARPC3, ARPC4, ARPC5, ARRB1, ASL, ASPH, ASS1, ATAD3A, ATIC, ATL3, ATP13A1, ATP1A1, ATP1B1, ATP1B3, ATP2A2, ATP2B1, ATP5F1A, ATP5F1B, ATP5F1C, ATP5MG, ATP5PD, ATP5PF, ATP5PO, ATP6V1A, ATP6V1B2, ATP6V1C1, ATRN, ATXN2L, AUH, BAG6, BAX, BCAP31, BCAS1, BCL2L14, BDH1, BGN, BIN1, BLVRB, BOLA2B, BPNT1, BROX, BSG, BUB3, BZW1, BZW2, C1QBP, C1orf116, CA2, CACYBP, CAD, CALM1, CALML4, CALR, CAMK2D, CAND1, CANX, CAP1, CAPG, CAPN1, CAPN2, CAPNS1, CAPRIN1, CAPZA1, CAPZA2, CAPZB, CARM1, CARMIL1, CARS1, CASK, CASP1, CASP3, CASP7, CAST, CAT, CBR1, CBX3, CC2D1A, CCAR1, CCAR2, CCDC18, CCDC51, CCDC6, CCT2, CCT3, CCT4, CCT5, CCT6A, CCT7, CCT8, CD2AP, CD44, CD46, CD59, CD9, CDC42, CDH1, CDH17, CDHR2, CDK5RAP3, CDKN2AIP, CDV3, CEP250, CERS2, CES2, CFL1, CGN, CHCHD2, CHCHD3, CHCHD4, CHD4, CHGA, CHMP1A, CHMP2B, CHMP4B, CIAPIN1, CISD1, CKAP4, CKAP5, CKMT1B, CLCA1, CLIC1, CLINT1, CLPP, CLTA, CLTB, CLTC, CMBL, CMPK1, CNDP2, CNN2, CNN3, CNOT1, CNOT12, CNPY2, COASY, COG4, COG5, COL17A1, COMT, COPA, COPB1, COPB2, COPE, COPG1, COPS3, COPS5, COQ6, COQ9, CORO1B, CORO1C, COTL1, COX4I1, COX5A, COX5B, COX6B1, COX6C, COXFA4L3, CPD, CPNE3, CPOX, CPS1, CPSF6, CPT1A, CPT2, CRACD, CRAT, CRK, CRKL, CRYBG2, CRYL1, CRYZ, CS, CSDE1, CSE1L, CSNK2A1, CSRP1, CSTB, CSTF2T, CTBP1, CTNNA1, CTNNB1, CTNND1, CTPS1, CTSA, CTSB, CTSD, CTSE, CTSS, CTSZ, CTTN, CYB5A, CYB5B, CYB5R3, CYBRD1, CYC1, CYCS, CYFIP1, CYP27A1, CYP2S1, CYP3A4, CYP51A1, DAD1, DARS1, DBI, DBNL, DCPS, DCTN1, DCTN2, DDAH1, DDAH2, DDB1, DDC, DDOST, DDRGK1, DDX1, DDX17, DDX21, DDX39B, DDX3X, DDX46, DDX5, DDX6, DECR1, DEK, DGKA, DHCR7, DHRS1, DHRS4, DHRS7, DHX15, DHX9, DIABLO, DIAPH1, DIS3L2, DKC1, DLAT, DLD, DLST, DMBT1, DNAJA1, DNAJA2, DNAJB1, DNAJB11, DNAJC10, DNAJC3, DNAJC7, DNAJC9, DNM1L, DNM2, DPP3, DPP4, DPYSL2, DSG2, DSP, DST, DSTN, DTYMK, DUSP3, DYNC1H1, DYNC1I2, DYNC1LI2, DYNLL1, DZIP1, ECH1, ECHS1, ECI1, ECI2, ECPAS, EEA1, EEF1A1, EEF1B2, EEF1D, EEF1G, EEF2, EFHD2, EFTUD2, EGLN1, EHD1, EHD4, EHHADH, EIF2S1, EIF2S2, EIF2S3, EIF3A, EIF3B, EIF3CL, EIF3D, EIF3E, EIF3F, EIF3G, EIF3H, EIF3I, EIF3J, EIF3L, EIF3M, EIF4A1, EIF4A3, EIF4B, EIF4E, EIF4G1, EIF4G2, EIF4H, EIF5, EIF5A, EIF5B, ELAVL1, ELOB, EMC1, EMD, EML4, ENO1, ENO2, ENOPH1, ENSA, EPB41, EPB41L1, EPB41L2, EPB41L3, EPCAM, EPHX1, EPHX2, EPPK1, EPRS1, EPS15, EPS15L1, EPS8, EPS8L2, EPS8L3, ERAP1, ERGIC1, ERLIN2, ERMP1, ERO1A, ERP29, ERP44, ESD, ESYT1, ESYT2, ETF1, ETFA, ETFB, ETHE1, EWSR1, EXOSC6, EZR, F11R, FAAH2, FABP1, FABP2, FABP5, FADS2, FAM114A1, FAM3B, FAM3C, FARSA, FARSB, FASN, FBL, FBLIM1, FBP1, FBXO2, FCGBP, FDFT1, FDPS, FDX1, FDXR, FEN1, FER1L6, FH, FHL2, FIS1, FKBP2, FKBP3, FKBP4, FLII, FLNA, FLNB, FUBP1, FUBP3, FUCA2, FUT2, FUT3, FXR1, G3BP1, G6PD, GALE, GALK1, GALK2, GALM, GALNT1, GALNT3, GALNT7, GANAB, GAPDH, GARS1, GART, GATM, GBA1, GBE1, GCC2, GCLC, GCN1, GCNT3, GDA, GDI1, GDI2, GET3, GFPT1, GFUS, GGCT, GGT1, GHITM, GIGYF2, GLB1, GLG1, GLO1, GLOD4, GLRX, GLRX3, GLS, GLUD1, GMDS, GMPPA, GMPPB, GNA11, GNAI3, GNB1, GNB2, GNS, GOLGA2, GOLGB1, GOLM1, GORASP2, GOT1, GOT2, GPA33, GPD1L, GPD2, GPHN, GPI, GPS1, GPX1, GPX4, GRB2, GRHPR, GRN, GRPEL1, GSN, GSPT1, GSR, GSS, GSTA1, GSTK1, GSTM2, GSTM3, GSTO1, GSTP1, GTF2I, H1-0, H1-4, H1-5, H2AZ1, H2BC11, H2BC12, H3C12, H4C16, HACL2, HADH, HADHA, HADHB, HAGH, HARS1, HDGF, HDGFL2, HDHD3, HDHD5, HDLBP, HEBP1, HEBP2, HECTD3, HEXA, HEXB, HGS, HIBADH, HIBCH, HID1, HINT1, HINT2, HIP1R, HK2, HKDC1, HLA-A, HLA-C, HLA-G, HMGA1, HMGB1, HMGB2, HMGCL, HMGCS1, HMGN1, HMOX1, HNRNPA0, HNRNPA1, HNRNPA2B1, HNRNPA3, HNRNPAB, HNRNPC, HNRNPD, HNRNPDL, HNRNPF, HNRNPH1, HNRNPH3, HNRNPK, HNRNPL, HNRNPM, HNRNPR, HNRNPU, HNRNPUL1, HNRNPUL2, HOOK1, HP1BP3, HPCAL1, HPGD, HPRT1, HSD17B10, HSD17B11, HSD17B12, HSD17B2, HSD17B4, HSD17B7, HSD17B8, HSDL2, HSP90AA1, HSP90AB1, HSP90B1, HSPA1A, HSPA4, HSPA4L, HSPA5, HSPA8, HSPA9, HSPB1, HSPD1, HSPE1, HSPG2, HSPH1, HTATIP2, HUWE1, HYOU1, IARS1, IARS2, IDE, IDH1, IDH2, IDH3A, IDH3B, IDH3G, IDI1, IGF2BP2, IGF2R, IGFBP2, ILF2, ILF3, IMMT, IMPA1, IMPDH2, INF2, IPO4, IPO5, IPO7, IQGAP1, IQGAP2, IRF2BP2, IRGQ, IST1, ITGA2, ITGA6, ITGB1, ITGB4, ITLN1, ITPR3, IVD, JPT1, JUP, KARS1, KGD4, KHSRP, KIAA1217, KIF13B, KIF5B, KLC4, KPNA4, KPNB1, KRT1, KRT10, KRT18, KRT19, KRT20, KRT6B, KRT7, KRT8, KRT9, KTN1, L2HGDH, LACTB, LACTB2, LAD1, LAMP1, LAP3, LARS1, LASP1, LBR, LDHA, LDHB, LETM1, LGALS2, LGALS3, LGALS3BP, LGALS4, LIMA1, LLGL2, LMAN1, LMAN2, LMNA, LMNB1, LMNB2, LMO7, LNPK, LOC102724023, LONP1, LPP, LRBA, LRP1, LRPAP1, LRPPRC, LRRC47, LRRC59, LRRFIP1, LSM6, LSS, LTA4H, LTF, LUC7L2, LUC7L3, LUZP1, LYN, LYPLA2, LYZ, M6PR, MACF1, MACROH2A1, MAN2A1, MAOA, MAOB, MAP2K1, MAP2K2, MAP2K3, MAP4, MAP7, MAPK3, MAPRE1, MAPRE2, MARCKS, MARCKSL1, MARK2, MARS1, MAT2A, MAT2B, MATR3, MAVS, MCCC1, MCCC2, MCM3, MCM6, MCTS2, MCU, MDH1, MDH2, MDK, ME1, MESD, METAP1, MIA2, MIF, MISP, MLEC, MME, MMS19, MMUT, MOB1A, MPST, MRPL1, MRPL22, MRPL38, MRPS18B, MRPS2, MRPS22, MRPS23, MRPS31, MRRF, MRTO4, MT-CO2, MTA2, MTAP, MTCH2, MTDH, MTHFD1, MTHFD1L, MTPN, MTTP, MTX2, MUC1, MUC13, MUC2, MUC6, MVD, MVP, MYH14, MYH9, MYL12B, MYL3, MYL6, MYO15B, MYO18A, MYO1A, MYO1C, MYO1D, MYO1E, MYO6, MYO7B, MYOF, NAA15, NAE1, NAMPT, NANS, NAP1L4, NAPA, NAPRT, NARS1, NASP, NCBP1, NCKAP1, NCLN, NDRG1, NDUFA10, NDUFA12, NDUFA13, NDUFA5, NDUFA7, NDUFB10, NDUFB4, NDUFC2, NDUFS1, NDUFS2, NDUFS6, NDUFV1, NDUFV2, NELFA, NENF, NFKB1, NHERF1, NHP2, NHSL3, NIBAN2, NIPSNAP1, NIT2, NME1, NME2, NMT1, NNT, NOMO3, NONO, NOP2, NOP56, NOP58, NPC2, NPEPPS, NPM1, NPTN, NQO1, NSDHL, NSF, NSFL1C, NSUN2, NUBP1, NUCB1, NUCB2, NUCLEOLIN, NUDC, NUDCD1, NUDT12, NUDT21, NUDT5, NUMA1, NUP153, NUP62, NUP88, NUP93, NUP98, OAT, OCIAD1, OCIAD2, OGDH, OLA1, OLFM4, OPA1, OSBP, OSGEP, OTC, OTUB1, OXCT1, OXSR1, P4HA1, P4HA2, P4HB, PA2G4, PABPC1, PABPN1, PACSIN2, PAFAH1B1, PAICS, PAIP1, PAK1, PAK2, PALLD, PAPSS1, PAPSS2, PARK7, PARP1, PARP4, PATL1, PBDC1, PC, PCBP1, PCBP2, PCCA, PCK1, PCK2, PCMT1, PCNA, PCNP, PCYOX1, PCYT1A, PDAP1, PDCD10, PDCD4, PDCD6, PDCD6IP, PDHA1, PDHB, PDHX, PDIA3, PDIA4, PDIA5, PDIA6, PDLIM1, PDLIM2, PDLIM5, PDS5B, PDXDC1, PEBP1, PEPD, PEX11B, PFAS, PFDN1, PFKFB2, PFKL, PFKP, PFN1, PGAM1, PGD, PGK1, PGLS, PGM1, PGM2, PGM3, PGRMC1, PGRMC2, PHB1, PHB2, PHGDH, PICALM, PIGR, PITPNB, PITRM1, PKD1, PKM, PKP2, PKP3, PLAA, PLBD1, PLBD2, PLCB3, PLEC, PLEKHH2, PLIN3, PLOD1, PLOD2, PLOD3, PLPBP, PLS1, PLS3, PLXNB2, PML, PMPCB, PNMA8A, PNN, PNP, PNPO, POF1B, PON2, POR, PPA1, PPA2, PPCS, PPIA, PPIB, PPID, PPL, PPP1CA, PPP1R12A, PPP1R7, PPP2CB, PPP2R1A, PPP2R2A, PPP3CA, PPP4R1, PPP5C, PRDX1, PRDX2, PRDX3, PRDX4, PRDX5, PRDX6, PREP, PRKAR2A, PRKCSH, PRKDC, PRMT5, PRPF19, PRPF3, PRPF4, PRPF40A, PRPF6, PRPF8, PRPS2, PRPSAP2, PRR15, PRRC2C, PRXL2A, PRXL2B, PSAP, PSAT1, PSMA1, PSMA2, PSMA3, PSMA4, PSMA5, PSMA6, PSMA7, PSMB1, PSMB4, PSMB6, PSMB8, PSMC1, PSMC2, PSMC3, PSMC4, PSMC5, PSMC6, PSMD1, PSMD10, PSMD11, PSMD12, PSMD13, PSMD14, PSMD2, PSMD3, PSMD4, PSMD5, PSMD6, PSMD7, PSME1, PSME2, PSME3, PSPC1, PTBP1, PTER, PTGES3, PTGR1, PTPA, PTPN11, PTPN12, PTPN23, PTPRF, PUF60, PXN, PYCARD, PYCR1, PYGB, PYGL, PYM1, QARS1, QDPR, QSOX1, RAB10, RAB11A, RAB14, RAB1B, RAB21, RAB27B, RAB35, RAB3GAP2, RAB5C, RAB6A, RAB7A, RAC2, RACK1, RAD23B, RAI1, RALB, RALY, RAN, RANBP1, RANBP2, RANGAP1, RAP1B, RAP2B, RAPH1, RARS1, RBBP4, RBBP7, RBM12, RBM14, RBM25, RBM4, RBM47, RBM8A, RBMX, RBP2, RCC1, RCC2, RCN1, RDH11, REEP6, REG4, RETSAT, RHOA, RIPK1, RMDN1, RNASE1, RNF213, RNH1, RNPEP, ROCK2, RPIA, RPL10, RPL10A, RPL12, RPL13, RPL13A, RPL14, RPL15, RPL17, RPL18, RPL18A, RPL19, RPL21, RPL22, RPL23, RPL23A, RPL24, RPL26, RPL27, RPL27A, RPL28, RPL29, RPL3, RPL30, RPL31, RPL32, RPL34, RPL35, RPL35A, RPL36, RPL36AL, RPL38, RPL4, RPL5, RPL6, RPL7, RPL7A, RPL8, RPLP0, RPLP2, RPN1, RPN2, RPS10, RPS11, RPS12, RPS13, RPS14, RPS15A, RPS16, RPS17, RPS18, RPS19, RPS2, RPS20, RPS21, RPS25, RPS26, RPS27A, RPS27L, RPS3, RPS3A, RPS4X, RPS5, RPS6, RPS6KA1, RPS7, RPS8, RPS9, RPSA, RRBP1, RRP12, RSL1D1, RTCB, RTN4, RTRAF, RUFY1, RUVBL1, RUVBL2, S100A10, S100A11, S100A14, S100A16, S100A4, S100A6, S100P, SACK1H, SACM1L, SAE1, SAFB, SAMM50, SAR1A, SARNP, SARS1, SART1, SBDS, SCAND3, SCARB2, SCCPDH, SCD, SCFD1, SCP2, SCRIB, SCRN1, SDF4, SDHA, SDHB, SDSL, SEC13, SEC16A, SEC22B, SEC23A, SEC23B, SEC23IP, SEC24C, SEC31A, SEC61A1, SEC61B, SEC62, SELENBP1, SEPTIN11, SEPTIN2, SEPTIN7, SEPTIN8, SEPTIN9, SERBP1, SERPINB1, SERPINB5, SERPINB6, SERPINB9, SERPINH1, SET, SF3A1, SF3A3, SF3B1, SF3B2, SF3B3, SFN, SFPQ, SFXN1, SFXN3, SH3BGRL, SH3BGRL3, SH3GL1, SH3GLB1, SH3GLB2, SHMT1, SHMT2, SHPK, SHROOM3, SHTN1, SI, SKP1, SLC12A2, SLC12A7, SLC16A1, SLC16A3, SLC25A10, SLC25A13, SLC25A22, SLC25A24, SLC25A3, SLC25A5, SLC2A1, SLC3A2, SLC4A4, SLC5A1, SLC67A1, SLC6A8, SLIRP, SLK, SLMAP, SMARCA5, SMARCE1, SMC1A, SMC3, SMIM24, SMS, SNAP23, SND1, SNRNP200, SNRNP40, SNRNP70, SNRPA1, SNRPB, SNRPB2, SNRPD2, SNRPD3, SNTB1, SNU13, SNW1, SNX1, SNX12, SNX18, SNX2, SNX3, SNX5, SNX6, SOD1, SORD, SPAG9, SPCS2, SPEF2, SPINK1, SPINT1, SPP1, SPR, SPTAN1, SPTBN1, SPTLC1, SPTLC2, SQLE, SQOR, SQSTM1, SRC, SRI, SRP14, SRP54, SRP68, SRP72, SRPRB, SRRM1, SRRM2, SRRT, SRSF1, SRSF11, SRSF2, SRSF3, SRSF5, SRSF6, SRSF7, SRSF9, SSB, SSBP1, SSH3, SSRP1, ST13, STARD10, STAT1, STAT3, STIP1, STK24, STMN1, STOML2, STT3A, STX12, STX7, STXBP2, STXBP3, SUB1, SUCLA2, SUCLG2, SUGT1, SULT1A3, SULT2A1, SUN1, SUPT16H, SURF4, SWAP70, SYAP1, SYNCRIP, SYNE2, SYNJ2BP, SYPL1, TACSTD2, TAF15, TAGLN2, TALDO1, TAP1, TARDBP, TARS1, TBCA, TBCB, TBL2, TCEA1, TCOF1, TCP1, TECR, TES, TF, TFAM, TFF2, TFF3, TFRC, THEM6, THOP1, THRAP3, THYN1, TIMM44, TIMM8B, TJP1, TJP2, TJP3, TKFC, TKT, TLN1, TM9SF2, TM9SF3, TMCO1, TMED10, TMED2, TMED9, TMEM165, TMEM205, TMEM33, TMOD3, TMPO, TMT1B, TMX1, TNIK, TOM1, TOMM70, TOP1, TOR1AIP1, TOR1AIP2, TP53I3, TPD52, TPD52L2, TPI1, TPM1, TPM2, TPM3, TPM4, TPMT, TPP2, TPR, TPT1, TRA2B, TRAM1, TRAP1, TRIM25, TRIM28, TRIR, TSC22D1, TSFM, TSG101, TST, TTC38, TTLL12, TTN, TUBA1B, TUBA4A, TUBB, TUBB4B, TUFM, TUT4, TWF1, TWF2, TXN, TXNDC17, TXNDC5, TXNL1, TXNRD1, U2AF2, UACA, UBA1, UBA2, UBA3, UBA6, UBE2K, UBE2L3, UBE2V2, UBR4, UBXN4, UFL1, UGDH, UGGT1, UGP2, UGT1A1, UGT2B17, UMPS, UNC45A, UPF1, UQCRB, UQCRC1, UQCRC2, UQCRH, USH1C, USO1, USP14, USP15, USP5, USP7, USP9X, UTRN, VAMP8, VAPA, VARS1, VASP, VAT1, VCL, VCP, VCPIP1, VDAC1, VDAC2, VDAC3, VIL1, VILL, VNN1, VPS26A, VPS29, VPS35, VPS37B, VPS4B, VSNL1, VTA1, VWA5A, WARS1, WASF2, WASL, WDR1, WIPF2, XPNPEP1, XPO1, XRCC5, XRCC6, YARS1, YBX1, YKT6, YLPM1, YWHAB, YWHAE, YWHAG, YWHAH, YWHAQ, YWHAZ, ZC3HAV1, ZFR, ZG16, ZYX, ZZEF1
